Paper: PMC11361847
Source: Rummagene, which extracts columns of genes from supplementary tables. Genes are given as human symbols even where the study used another organism, and not in the table's order.

Column: ijsc-17-3-253.nxml-Table_2-Gene
Genes (14): ABCC8 APPL1 BLK CEL GCK HNF1A HNF1B HNF4A INS KCNJ11 KLF11 NEUROD1 PAX4 PDX1

Column: ijsc-17-3-253.nxml-Table_2-MODY
Genes (13): APPL1 BLK CEL GCK HNF1A HNF1B HNF4A INS KCNJ11 KLF11 NEUROD1 PAX4 PDX1
